Paper: PMC11641632
Source: Rummagene, which extracts columns of genes from supplementary tables. Genes are given as human symbols even where the study used another organism, and not in the table's order.

Column: ijms-25-12975.nxml-Table_1-Gene_ID
Genes (11): TGFBR1, NR1I2, PIK3CA, CHD5, E2F1, DOK3, EFNA1, IGF2BP1, LAMC1, TOMM20, KRAS
